Paper: PMC3340599
Source: Rummagene, which extracts columns of genes from supplementary tables. Genes are given as human symbols even where the study used another organism, and not in the table's order.

Column: fgene-03-00065.nxml--Gene_ID
Caption: Three hundred sixty-nine (2**1**)  Thirteen measurements of gene transcriptions were available for 12 genes located on chromos 1q24 between markers rs137915045 and rs111909575ATP1B1NME7BLZF1SLC19A2F5SELPSELLC1orf156C1orf112SCYL3KIFAP3GORAB
Genes (12): GORAB, F5, SELP, NME7, ATP1B1, KIFAP3, METTL18, FIRRM, BLZF1, SLC19A2, SELL, SCYL3
